Source: Rummagene, which extracts columns of genes from supplementary tables. Genes are given as human symbols even where the study used another organism, and not in the table's order.

Genes (15): AK1 PDE10A GUCY1B1 HPRT1 RDH14 ATIC PRPS1 RRM2B APRT GART GUK1 NT5E PDE7B NT5C2 ADA
Column: NIHMS615497-supplement-Supplementary_Data_13.xlsx-Supplementary_Data_13-Unnamed_1
Caption: both health states at both the mRNA and metabolite level (Supplementary Data 12 and **13**)

Genes (902): TBCEL MRPL17 DNAJC19 BLK PLEKHA6 CHAF1B ASNS RCAN1 RBL1 ARL4A HS2ST1 CYB561 MTERF4 TMEM82 SLC24A3 DENND1C FCRL1 SDAD1 PLSCR1 RND3 HSPA2 MREG CMTM7 UNC13B ITGB6 SNX16 LMAN2L TNNI2 MYO1G NLGN2 ZMYND11 CSK MMP15 ASPNAT ADAMTSL4 GOT2 AIF1 TUBGCP2 ACRV1 GPRASP1 TMEM154 TMTC2 TEX11 CD3G TMEM33 CCDC85B ADORA2B KALRN SMARCA1 LEO1 TPPP RNF141 SSX2IP COBLL1 IL17D SULT1A1 TAB1 CRY2 HES1 PRPF40A MKKS HSP90AB1 HTRA3 CD6 FLRT3 SUOX ANGPTL2 ALDH2 FGFR2 TMEM108 HAAO FMO2 POLL CHORDC1 MTCH2 FUS RDH14 GIMAP7 TBCD STK35 ALAS1 PMVK FLOT1 HSPH1 ELOVL1 ADAT2 SLC25A38 ARL3 NUBP1 DISP1 C1QTNF12 ANKRD12 PRKG1 TNRC6B SLC25A29 GPR183 GSTA3 PHLDB1 CD19 ACBD3 TSC22D3 PRKAA2 EXD2 SUMO1 HERPUD1 SREBF2 MARCKS TACSTD2 GMPR VEGFC PLPP3 PIP4P1 EHD3 AKAP7 FAM13A EPSTI1 CD3D HLX DUSP16 CD27 GPSM2 FAM124B SLC25A33 FAM20A ADAM22 ACOXL ZRANB2 H3C6 UNC119B GADD45G IL12A GATA2 ITPR1 GATAD1 ADAM17 XBP1 PARL CNNM2 PIGK CD69 DRAM2 NSMCE1 RNF144A LOXL1 CLK4 POLK ROCK2 FKBP4 ACADM PCCB WSB1 GRHPR CALR GJA1 NPY1R RALY TPTE BCL3 HPGD ADRB2 LY86 ZDHHC13 SLC25A45 NASP RNF215 WFDC12 DUSP11 H2BC9 PPM1L THRA ZNRD2 HMGN2 DCLK3 SORD BMAL1 DGKG RABGEF1 JAM2 PRKCB ANKRD50 STARD5 SPHK2 COL17A1 APLNR MON1B FCHO1 DALRD3 IPO4 NIBAN2 BBC3 LPCAT3 TOP1 EXOC6 AUTS2 CCDC85A NCEH1 PDGFRA NUDC SRSF5 SEC14L2 ANPEP FAM107A MUSTN1 SLC6A2 ADM ARHGAP24 GPC5 PCYT1A OAT TMEM86A MSC GLT8D2 CDR2 PTBP1 TEX2 MAPRE2 PTP4A2 RBM47 FEN1 SH3PXD2B NUP210 FOXS1 SOWAHB KCNJ15 IRX5 NKG7 H4C8 CPNE8 PTPN20 HM13 HAGHL MATK NPAS2 PIP5K1C MMP11 LIN54 MIF4GD KLHDC2 ARHGAP22 ATP2A3 ACE HAP1 EMCN KAT8 LAT2 RAI14 H2BC14 RRP15 HSD17B7 PSMD7 PER1 NEURL1 TNXB BLCAP WDR75 OGFRL1 EIF2AK2 CCR6 ACAD10 SEC14L4 RSAD1 HMGN5 EXTL2 ZFHX2 PLXDC1 H2AC15 RRAS RBSN CSTF3 DDIT3 CLPX NEURL3 AZI2 SLC12A2 DENR RCL1 EGFR IYD FGD2 TRIM3 HSPB1 ROBO1 RHOJ MEF2C CGRRF1 PFKFB2 CLEC1A BTBD1 ITPK1 PDE1B PJA1 CD40 PIP5K1B HTATIP2 ANP32A TRIP10 CCDC120 TXNRD2 UBQLN4 DCXR C1QTNF2 DAPK1 OSBPL3 NAP1L1 GALNT1 PITPNM3 MAFG WDR45 DLG3 TSHB UAP1L1 RNGTT FNBP1L GDPD2 CDKN1C ITFG2 ZYX PLXNA2 TMEM9 POU2AF1 STK3 ADAMTS4 STT3B CDKN1A TUFT1 CCNG1 ABCA3 ZCCHC18 LSM4 MTERF1 CES3 WHRN MANSC1 BIK LRRC8D SSPN SUCLG2 PATJ CTSW HSPA12B KCNA2 SPSB1 GLRX PPP5C OLFML1 FSCN1 TRIM8 IGF2BP2 CIART BACH2 RBM45 MMP3 SRPK3 FOXA1 IFRD1 USP2 EPAS1 FKBP5 VPREB3 NUPR1 IFIT3 PDGFB HDC CXCL14 NRCAM ARRB1 TIPIN PCSK4 ZFP36L1 NT5C2 RHBDD2 ITGB3BP RBMX IL18R1 PPM1K LRRK2 MICAL1 TRAK2 MCF2L PTPRCAP CRYBA4 CUTC P4HA2 TSPAN11 H2AC7 CLDN15 GZMM RAP2C OPLAH CLDN23 SFN SH3KBP1 ATG7 OSGIN1 WNT7A PER2 RDH5 CD86 DUS4L CRYL1 HSPA8 EXOSC7 SERINC3 GNG8 NEDD9 PANK1 ADARB1 DHX15 SLC46A3 B3GNT8 CD79B KIF3C RORC PER3 TNIP1 SNX30 POR RPAIN RGL1 ALKBH7 TCN2 LIPH ATXN1 AMDHD2 CDKN2B SLC25A32 SAR1B PDZRN3 SCNN1A ABHD8 KLRD1 HEMK2 DNAJB1 CIRBP PCCA CMC1 NR1D2 GDE1 GLIPR2 SLC17A1 LMTK2 RDM1 SATB1 EIF5 RBPJL LMO2 PIGZ CRIM1 SP5 PCMT1 RILP TLE1 SMPDL3B RILPL1 SYTL2 STIP1 SENP2 DMAC2L AHI1 NRROS MAP3K6 OSMR TRA2A SLC2A1 PTPRK MRPS18B MSRB2 NSDHL EDN1 MCC PRDX4 REV1 CEPT1 B3GNT5 LIMS2 NECTIN2 GYG1 PREP CD8B GOLGA3 MMRN2 LEFTY1 FANCC PDK1 SLK LMAN2 MRPS28 ARAP1 PTPRO FIBP EPHA1 PPM1B STIM1 BTLA UNC93B1 ALDH3A1 DNMT3L NMB RORA KCNK6 DOCK4 SLC38A5 ALDOC SLC1A3 TBC1D10A RAB3D KLF13 GDNF KLF2 LGI2 FKBP10 RNF185 MAPK6 PRMT7 RGS2 GNGT2 RFTN2 ID2 PDS5B SMAD3 CDK2AP2 HNRNPC CSRP1 ZFAND6 ARRDC4 MPC2 FCMR BRI3 INTS3 FBN1 ARPC1A CTPS1 DGAT2 BCKDK TMEM42 SLC35A1 CPEB1 CD22 MACROD1 PPP1R3C IFI30 ABCC5 ARTN TMEM41B ELMO2 MTHFD1 DCAF4 ATAD3A FBLIM1 SNX17 CKB BDH2 LMNA UBA7 TIMP3 GMFG CRISPLD2 PTPRD SLC1A4 CCAR1 PELI1 MED16 GSPT1 COL15A1 GALK1 PALS1 H2BC15 PHLDA2 ADRA1A MICAL2 BCL2L1 PON3 CLIP1 POF1B FUNDC1 SMC1A ALKBH3 ST7L RASL11A NAA16 PIGA FNBP4 VASN SAMD4B ATIC DTX4 SNX22 NT5E KLHL15 PAPOLA MRRF SEC14L3 SNAPC3 LLGL2 PRCP YBX3 NLN MAGI3 CCN2 HDAC11 NIPSNAP1 DUSP9 TSC22D1 SPSB3 FMO1 RUNX1 PHOSPHO2 UHRF2 JAKMIP1 H2BC21 SNX21 AHSA1 CTNNBL1 LGSN PHYKPL MTUS1 OLFML3 GIMAP5 UCK2 SNX18 DCTN1 COL2A1 IGFBP3 XRN2 STXBP4 NCALD MRPL38 TCN1 CYTIP RASGRP1 YPEL1 USP22 NT5C3B TMEM43 SLC39A11 KRT23 CLOCK HSPA1A MED24 SPINT2 CELF1 LRRC1 EZH2 MRPL54 GSTM2 SCX VIM TUBA8 CHPT1 HDDC2 FXN SLC8A1 PACSIN1 MAN2A1 RRAS2 RAB27A FKBP11 GPR171 KHDRBS1 ACOT1 SPP1 ECD CREBL2 VWA1 NAPSA CAPN2 ID3 KMT5A PURG NME7 H3C4 LY6D ARHGAP35 DYNC2LI1 FCRLA TSPAN2 GPRASP3 SPON2 MAPK12 IRAK2 ENC1 NAPA MCM5 BHLHE40 BLOC1S5 COPS2 CACNA1D PHF6 KDELR3 H2BC11 VKORC1L1 CDC6 GPR18 BEX2 ACAP3 LRRC8A SLC66A2 RPL38 RBM28 TMEM41A IVD ZC3H6 PHLDA1 MKNK2 PKNOX2 EBPL SLC39A4 MACO1 ADAMTS15 MBD1 GATA6 ASS1 MXD4 SLC22A17 DYNLL1 PTPRE PLK2 MMP14 NR1I4 FAM110B METTL1 PPP1CB CLIC5 ACP6 SLC26A9 BCL11B GTF2E1 TPD52L2 GM2A ADGRL3 CD200 HEATR1 LY9 ANK3 FAH SOCS2 MPV17 CDS1 ABAT VANGL2 TGFB3 CHST3 RETSAT IGF2R P4HA1 SDK1 ARHGAP4 LDAF1 TMEM132C NNAT AVPI1 PIK3R1 LSM6 RBM43 ITPRIP RNF114 NKD2 COBL PRR13 CSRNP1 ACOT7 KANK4 GPRC6A KCNE2 NCAM1 GKAP1 DUSP23 COL5A1 TNFRSF12A DNAJB2 GIMAP6 SMOX MME SLC6A6 NR1D1 CRELD1 HSD11B1 SESN2 CD3E RASL11B GIMAP8 AVPR1A CTSF RGS4 CYP4B1 NID2 CDC37L1 RAD50 KCNAB2 DPP9 FAS ABLIM3 CREB3L1 PPP1R14A NMRAL1 SPAST RAC3 TOB1 HAGH GAS7 TMOD1 PRKAG1 IAH1 FAM110A DBP TNFRSF13C GPCPD1 IRAG2 LPIN1 CDK20 ACCS ELN PGAP6 GRK5 STXBP2 PKD2 IRX3 LYVE1 SEC14L1 TK1 SYNJ2BP CRELD2 LITAF SLC29A1 MCM2 ALDH1A1 STK17B IRF5 UBE2Q2 HEYL POU6F1 FECH FERMT2 TCEAL1 MAP2K3 TFRC IL7 MIF TEF FPGS CAMK2N1 ARHGEF28 ZFYVE21 OTUD7B ATP6V1C2 ECHS1 TULP1 RHOC CX3CR1 TNFRSF25 LGALS1 SIRT1 UBE2E2 WASF1 PHC2 CXCR5 SOD2 SEMA5A CCL27 HAT1 ATP6AP2 ARID3A ASAP2 SGSM3 PGPEP1 TIAM1 RNF125 ZDHHC4 ZMAT4 TBC1D10C ITPRID2 COQ10B TOB2 H2BC12 EPHX1 BTK EDNRA TMEM117 PKIG ARSJ AXIN2 SAT2 PAFAH1B3 GARNL3 SRPX2 SLC6A8 PTGIS PRRC1 FUT8 LARGE2 LZTS3 ARL4C PPFIBP2 SIVA1 COPZ2 RHOU NEU2 SLC25A10 SLC9A8 CIITA VPS25 DUSP2
Column: NIHMS615497-supplement-Supplementary_Data_1.xlsx-Supplementary_Data_1-Unnamed_2
Caption: In healthy lungs, 1067 genes (1190 probes) exhibited reproducible rhythmic expression (**Supplementary Data 1**)

Genes (9): PER1 NR1D1 NPAS2 NR1D2 PER2 CLOCK DBP BMAL1 CRY2
Column: NIHMS615497-supplement-Supplementary_Data_4.xlsx-Supplementary_Data_4-Unnamed_2
Caption: and others showing a distorted but rhythmic pattern compared to baseline (Fig. 2a and **Supplementary Data 4**)

Genes (1408): LINS1 CIITA CBX4 CCR2 AKTIP UQCRB FPR3 TSPAN7 FTL GBP2 LPAR2 ARHGEF3 TNFAIP3 LCP1 HIP1 ATP6V0A2 ARHGEF6 IFNGR2 S100A11 IMPDH1 NR4A2 FXR2 DCAF12 ATXN2L AQP9 LYPLA2 HIPK2 IL12A PPARG RAF1 SGCE HSPA9 GZMM ITGA5 MS4A2 FEN1 ZCCHC2 ST6GALNAC2 DLX4 MYO1E ABHD5 PODXL BST2 RNF13 NDST3 PDGFD ST3GAL1 BCLAF1 CPQ FCER1G CD200R1 TOR1AIP1 BNIP3L TOB1 FPR1 MARK2 MAD2L1BP TPPP2 FTH1 SASH1 CETN3 PCK1 IL2RB ACTA2 GNB2 GLDC CXCL2 PPP1R9B STAMBPL1 KLHL6 SEC14L1 ITPR1 LENG8 DUSP6 ZNF185 VMP1 PCSK1 PRAM1 CD68 PTPRJ TRA2B FFAR4 CREG1 APOC2 CD226 TRIO GOLGA3 COPS3 SLC16A6 VPS4B ACVR2B PPM1D OPRL1 EDN1 IRAG1 DAXX M6PR AKAP8 ARRB1 MTPN NAMPT STRIP1 PLAAT4 TNFRSF18 TSC22D3 DUSP16 PSMB4 TMEM259 MTFR1L F5 FKBP15 DENND4B TGFB3 ADAM19 TNF CCNK ALOX5 ARAP1 NUCB1 RAPGEF2 LMBRD1 TECPR2 C9orf78 CETN2 TPI1 BPI ZNF740 LILRA2 WIPF1 FAM162A ZC3H12C STEAP4 AFF3 UBN1 NPR2 CYBB RRP9 ABCF1 CXCR4 IQGAP1 GTF3C4 RHOH CXCR2 HCST PPM1A ATG4A PTGDR2 TAP1 MYH14 CEP55 DIDO1 PPFIBP1 TMEM229B ADORA3 PF4 RGS13 APBB1IP ABR GLG1 RWDD3 CD244 TMCC3 CD300LF CTSG CNPPD1 LGALS3BP PIM1 DBH NFKBIE BRD4 TALDO1 HDAC2 CST7 E2F5 UXS1 CNNM3 SEMA4B GAL MEFV TMEM121B S100B IL13RA1 SLC16A10 GNA12 PIR IDH2 FYN NPDC1 LAMP2 BATF2 SSR3 FIS1 PRKAB1 CD274 HBEGF MRPL49 IFNG TRA ZFP36 PPP2R5C PDLIM5 CCDC50 IFI27 CTSZ CDK18 WEE1 SLC35D2 USP6NL SLC15A4 CEBPE PLXNC1 SLAMF8 MAP2K1 CTSE AOX1 ARL5B LIF CLCC1 PSMB10 CD5 SIN3A PTPN12 RPS3A NOSTRIN LY86 ALAS2 THRAP3 PLXDC1 UBE2J1 RIPK1 UMOD ATP6V0B IWS1 CCR7 POLD4 FBLN5 HLA-DRB1 NPL RFX1 CD83 LYST APIP DNASE1L3 HNRNPUL1 MFSD11 IL9R MYO9A CCL5 BMP4 PPBP PTK2B ESF1 PRRC2A FBXL5 IL4I1 CEBPG POU2AF1 CDIPT SLC16A3 KLHL12 MBP NUFIP2 RGS2 HLA-DPB1 IL6ST BCL11A JADE3 SORL1 PPP1R18 MEGF10 B2M APBA2 CCL7 IL6 ADM ATP6V0C CFP RUBCNL FFAR2 TMEM87A RAB11FIP1 MOB3B SERPINB2 CD69 SIGLEC5 DYNC2I2 IL23R TRB RTKN2 MAP2K3 IGLL1 PLEKHO2 ZIC2 SMARCC1 RPRD1B ACAP1 SBDS ITCH LAG3 ANKRD17 ELF2 SETBP1 SLC11A1 MAP3K8 MS4A1 RALGPS2 PCNX3 DHRS7 SCRN1 CHD4 NKX1-1 CD93 TLR1 BCL6 ARPC3 WNT5A MMP11 GZMA NAP1L1 PIK3C2B FCGRT INPPL1 TNFRSF25 NUP85 ARAP3 BIRC3 CLEC11A HERPUD1 SLC31A2 LPIN2 MARCKS ELANE CD27 FCGR3B KITLG ATOSB ARL4C CXCR5 GATA2 NRBF2 SLC38A1 TARP IL33 RNASE6 SELE NFKBIZ ABCG1 ACSL1 SOD2 HRK TYROBP RXRA KRT8 LARP4B ZYX TIRAP GSN MOB3A PLEKHA6 RPL35 CD6 VAV3 GPSM3 CD96 CD300A NFKBIA LY6G5C HMGCR CCND2 STX11 SNIP1 TGFA ZNF599 SEMA4D LY6G6C ZBTB17 PNN TM9SF2 RBMS1 MARCO FNIP1 TSPAN3 IRAG2 CLEC7A PRKDC MKRN1 CRLF2 SH3BGRL3 MAP1A ABTB1 IGL FLCN PLEKHM3 SYK RBM14 CISH PCCA AXL TRNT1 ABCA7 HS1BP3 HLA-DOB MAST4 SLAMF6 ADAM10 ATP1A1 DEFB1 INPP4A SPEG CSF3 ENOPH1 BEX3 MAP3K7 CYSLTR1 MSRA ITGA4 TMEM109 PIP5K1C CYB561D2 IL7R SMARCA5 GUCD1 JAKMIP1 DOK3 KLRB1 EIF3C IL16 DHRS9 CDK7 KIF16B BAG3 FOXP1 BCL7A SLC7A11 ITGA9 LUC7L3 NKX2-3 LY96 PRCP PMEPA1 INHBB SEC62 SIAH2 SYNE2 PDK1 KDM6B LY6G6D SLAMF1 NLRC4 DAB2 SOX11 TSC2 SLAMF9 PPM1F TMOD1 NCOA1 MME CLEC5A CCNG2 DPP4 SFT2D2 RPL27 PGD HP CDK12 NUP88 PPP3CA CADM1 NKRF SPOCK2 DEGS1 HCK GSTZ1 PYGL CCL20 KCNJ2 ETV3 TCOF1 LIMK2 BTLA SLC2A5 MAN1C1 GBP1 LARP1 IRF4 MADCAM1 SIAE CMTM8 DEF8 PRTN3 MMD2 SLC39A8 ACVR1B MB SLC23A2 ARHGAP45 TLR3 ICAM4 HLA-DQB2 TIMM21 EIF3B PTPRE RPL32 DKC1 NAA10 LMNB1 NKX1-2 BEST1 INCENP APOBEC3B CLEC10A SEMA7A JMJD6 MECOM UBE2B MYC GZMH SH2B3 ODC1 PRKCD LYZ LRRN3 BTNL9 STRADB XPO6 PIK3CD DNAJC10 CTSH HLA-DQA1 CD44 ART4 PHIP GUK1 LDHB DOCK9 CREB5 BANK1 HSP90AB1 NOP58 GMIP NIBAN1 HLA-DMB LSM3 CD22 WNT10B TXK MAPK3 PIK3CG ACTN1 SSPN BCL11B SPP1 GYPB NR1H3 HPCA TACR3 RAB30 ADIPOR1 HLA-DPA1 SVIL LHFPL2 RAB9A SBNO2 EGR1 NAV1 HOXB2 FLT3LG TRPV2 SLA CLTC STX7 ERRFI1 CD1D TAC1 CYBA PTGS2 WAS SELP DMBT1 CLCN7 PNOC TSPAN9 RBMX FHIT SERPINB7 TXNDC5 RPS6KA2 SLC37A4 SATB1 OPTN SRSF1 CD80 CTSS STAG3 IL6R PLCG1 FCAMR PMAIP1 SYNRG ICAM3 LNPEP DTX1 ZDHHC18 STAB2 ZC3H18 RBM33 DDX21 GTSE1 NOS2 GATA6 CNGB3 XPR1 HYCC1 LENG9 G3BP1 CD99 CORO2B NOP14 SYNGR2 PTPN22 TRAT1 TMC6 FCRL5 ZNF154 STX3 KRIT1 CCR1 APOE PIMREG CSNK1D TMED8 UPP1 SLC25A37 MYD88 FBXO41 TMCC1 NKTR PDE9A RPL21 MX2 STEAP3 MACF1 ACOX1 RNASE2 TSPAN14 OSBP FYB1 RRAS2 CCL4 EPSTI1 TBC1D1 AIMP1 CD1C STARD3NL CSF2RA RBBP6 GRAP2 TRIM28 ARRB2 SAV1 SAMD9 TACC3 LTBP4 HLA-DMA MCTP2 JCHAIN CDC14A GCA RBM7 LRP10 IL1RN ACIN1 TEAD2 IL17C TLR8 SNX20 SERPING1 MCRS1 HSPA1L ALPK1 LEPROTL1 TBC1D10B VIM NCOA3 TFEB EFR3A MFSD6 TAC4 RAP1GAP2 TIGD3 PKHD1L1 SNX2 RAB34 SRRM1 MGME1 ADIPOQ NSG1 TSPAN2 TLR6 IL18RAP CD14 EVI2B BAZ1A SLC22A4 GSPT1 TRIM56 FLT1 IL1R2 PUM1 NCOA4 ADRB2 PRICKLE1 SELENBP1 PARP14 NAP1L5 PDE4D RGS10 STAT6 TREM2 FMNL1 LY6G5B PLEK2 RAB2B BDKRB1 WDR11 CCL22 CPVL ITGAM KLRK1 MATN2 PRC1 CYB561A3 SP3 SLC16A1 MDC1 ITGB7 HSPA1A KMT2E SHC1 SIDT2 IKZF3 CMTM6 RIPK2 FZD5 CD28 TRERF1 PUM2 PICK1 GIPC1 AKAP10 GPNMB UNC13D CYFIP1 MST1 IL34 SERPINB6 CXCR6 WNK1 MLLT3 FCER1A CXCL13 CELA2A CD8A ELK3 IL2RA CDC25B GPX1 FUBP1 RPL23 TLN1 TNFRSF10C GZMB CD2AP ZC3H15 RCSD1 SMARCA4 SON IL18 IRF8 PLA2G10 SEC22B TBC1D12 CXCL12 IFIT3 GABARAPL1 NCOR1 RFX5 FIG4 FLT3 LCK SLC20A1 IQSEC2 GREM1 LEP TNFRSF8 STRN3 PIGS MNS1 CERKL AIM2 EGLN1 LY6K PI3 RORA LRP5 GCNT1 SPI1 NDE1 EVI5L PCP2 ITM2B CELF2 NAGA SERPINE1 PKN1 CR2 TCF21 POMC KYNU YWHAZ SGK3 UBE2N NSUN4 CHMP2A RAC1 ZBTB16 DUSP2 KLRD1 HCAR2 GATAD2A CMPK2 BCL2L1 FKBP8 NKX3-1 TNIK ITGA1 HBG2 CD200 SLC22A3 SP110 UROS CHI3L1 MAN1A2 STX6 WASL KLHL14 CXCL5 SLCO4A1 ULBP1 SCAP STAP1 TOP2B CXCR3 H2BC12 SLC7A7 GNLY SSU72 PALM2AKAP2 CTSW PLPP5 MEN1 VNN2 MOG SP140 ST14 SNPH COL16A1 CAMP TJP2 TMEM192 DNASE1 TMEM176B SNX10 CORO1C EIF4G2 IREB2 TOMM70 RPS24 RHOC SUN2 EPS15 ROCK1 DOCK5 VAV1 ADK DDX24 PAX5 KIAA1191 ARL6IP6 HLA-DRB5 UBXN6 PRDM1 XYLT1 EBF1 TFE3 EEPD1 RPS14 B4GALT1 NFATC2IP BUB1B MAPKAPK5 PWP1 GFI1 MGAM SLC12A7 KDM4B RBM25 TPD52 ADGRE2 GALT CSTF3 SH3PXD2B PGAM1 LPAR6 C1QC AQP3 TNIP2 GATA3 AFTPH SLC12A6 PPHLN1 NPRL3 C3AR1 ICAM1 CD3D SLAMF7 SPAG7 CEP41 F7 IFNGR1 KLF1 MYCN ZNF182 DDX42 PCNP PLA2G7 C9orf40 SMC6 MYLK BIN2 TTR ITGB2 GM2A MAML1 TRAF3 MARVELD2 IL12RB2 PRKD2 S1PR2 SLC25A39 ANXA1 SIPA1L1 MYBL2 ID2 IL13 CD180 DCSTAMP SLC11A2 PTAFR TM4SF1 NANOG OLAH TNFRSF13C RYK NOL8 RBM17 PSMB3 NAA25 ABCA2 PTPRA SLC3A2 CHST1 ZNF598 C1QB DIRAS3 HSPA6 STX12 TSEN54 CHERP DDR1 DBR1 CLIC4 IL32 RAVER1 TSPAN32 EDNRA CEBPB ZBTB7A MET CD300LB LDHA ARL13B FGD2 BACH1 CD74 MMP8 SNX27 MERTK CYTH1 EEIG1 ADGRG1 ADGRE1 NFE2 MTDH BLNK MFSD1 MEGF9 CD47 LY6D DYSF PLEC LIMA1 USP10 KIT CD86 PICALM NELL2 XRN2 MARCHF1 C1orf21 CSF2RB SH2D1A CD37 LAYN JUP STUB1 PLEKHG3 TGFB2 FXYD5 STRBP PID1 GIMAP4 PRKCH KDM5A CSF3R ALOX15 BSCL2 SERINC1 GRN PLEKHO1 DMXL1 PRRC2B AGO4 ALDH2 ATP6V0A1 PI4K2A CCR5 VEGFA CERCAM HAVCR2 EPB42 GLIPR1 MST1R SAP30 HGSNAT SESTD1 CR1 IMPA2 XCL1 EPB41L2 NR1H4 ISG15 IL15 FLNA HECW2 UVRAG WDR83OS SLCO3A1 GCSAM JAK3 UBE2L6 SLTM TFAM RNF213 CDYL SMOX SWAP70 RPTOR NCKAP1L HCLS1 ABCA1 RHOBTB2 GRINA LITAF CDR2 HMX2 TOP2A LRRK2 PEA15 S100P PLAUR TLR4 LUZP1 EPHX1 ATP8A1 TCF4 IL4 LRIG1 COL14A1 CEP250 CEP170 NOL4L SHMT2 MTSS1 UHRF2 ITGAL PLCG2 TUBB6 FLII SRGAP2 MYH9 COL8A2 TMA7 FCRL1 CD24 ANXA4 NOD2 WWP1 CTSB RPS6KA5 IL18R1 MXI1 NIBAN3 IL21R GMPR2 OSBP2 ZC3H12A CLN3 CXCL16 OAZ1 NR2F6 IFIT2 RARRES2 ITK RASGEF1B TST ARHGAP23 SDAD1 CTTNBP2NL C11orf24 AHCTF1 NUP160 TNS3 TMCC2 OSCAR MON1A TCF7 ACE CDA ANXA5 FMOD RNPEP CD36 CD34 OSTM1 NXPH3 NINJ2 TRPM4 CNMD PTPN7 HSPA5 FCRLB ARHGAP10 SH3BP5 RPL31 IFITM2 FBXO10 CD40 NKX6-3 SMAD3 ARID3A MAP2K4 NPTXR RBM5 TSPAN5 ANK2 MMD ATP2B2 RNF144A ALOX5AP CD84 VAMP7 TNFRSF10A SLC25A27 PSMA1 CD72 STAT5A FAXDC2 SNRNP70 HSP90AA1 PRSS50 MACROH2A1 INPP4B VPS28 MAP4K1 DEFA1 CCL3 QPCT CTNNBIP1 OLIG1 PTPN2 MYBL1 ZC3HAV1 CASP8 PRKCI ABCC1 ZNF207 TTC7A TESPA1 RER1 HOXA7 PCNT PECAM1 DNAAF9 LYN CD302 S100A10 FOXN1 CD99L2 PCSK5 RPL11 DBNL RALY OXCT1 MTCP1 RNF141 TAOK3 MAL SLC40A1 SNW1 NFKBIB SYPL1 CMKLR2 ITPKB GBP3 IGBP1 CD1B RTN3 PKM TMBIM1 IL33R CD160 GMPR CD247 GAB3 COX7B CD3E AP3B1 RPS6KA1 MRC1 HMX3 BID MSRB1 ATP13A3 MEF2C SHPK S100A8 MPZL2 IKBKE MNDA GNG12 PARP9 ZCCHC7 FOXJ1 PLCD3 JMY RALGAPB TCL1A MPP1 PPP1R3D PIAS1 HM13 XK LMO2 TFF2 HAS2 H3-3A IL23A NKX2-5 MAPK1 CA2 SPTBN2 DOCK2 IL17A MMP20 RPS6 PCYT2 GRK3 DNAJB1 TRIM26 JAZF1 CRTAM SIGLEC1 DDX3X FCGBP PLCB1 OTUD4 EZR STK10 HLA-DRA IL12B CHD7 TNFSF9 SELL LAT2 HYAL2 RPS21 ICAM5 FGF9 CAMK4 BACE2 LARGE2 BMF HLA-DQA2 ATF4 RAB10 PSIP1 CHST3 PAK1 GLUL PRKCQ PGAP1 EVL TICAM1 IL17B RASSF2 CLEC4D RASGRP1 NKX2-2 ITM2A TIAM1 SRPRA SKAP2 TPP2 PIP WT1 S100A9 NDST1 GZMK LGALS3 CDC34 SDCBP IL1B TNFRSF17 IL15RA CHST15 LRRC25 TLR2 TMPO TLR7 EIF4E3 AATF SQOR TIAM2 SHB KLRC2 S100A14 PTTG1 EEF2 MPP7 VIPR1 CITED2 HUWE1 STXBP2 SYT1 FGL2 GIMAP5 CEBPA LAX1 HSPH1 GSDME RIOK1 IFITM1 RUNX2 CXCL1 SAMHD1 ANKIB1 ATP5F1B RB1 CDKN2A SLC7A2 ATP10D HAPSTR1 TMED1 RGS20 PXN TLR10 LYAR COX6C GFUS UBR5 IL4R CYP17A1 NBPF14 ALPL SCYL2 SOCS3 SAMSN1 COL8A1 TGFB1 HLA-DOA CTSC OSBPL10 GIMAP2 HLA-DQB1 FCRLA PSMB5 STAT4
Column: NIHMS615497-supplement-Supplementary_Data_18.xlsx-Supplementary_Data_18-Supplementary_Data_18_List_of_Leukocyte_Associated_Genes_Used_for_Informatic_Analysis_see_Methods
Caption: NK”, and by finding all genes on the microarray containing an annotation for “histocompatibility” (**Supplementary Data 18**)

Paper: PMC4162491
